Source: Rummagene, which extracts columns of genes from supplementary tables. Genes are given as human symbols even where the study used another organism, and not in the table's order.

Genes (19): WNT1, WNT10A, WNT10B, WNT11, WNT16, WNT2, WNT2B, WNT3, WNT3A, WNT4, WNT5A, WNT5B, WNT6, WNT7A, WNT7B, WNT8A, WNT8B, WNT9A, WNT9B
Column: 41598_2021_Article_4468.nxml--Gene_name; 41598_2021_Article_4468.nxml--Gene_symbol
Caption: and selective regulatory role (Fig. 5). Group IV (PPARG, CTNNB1, FZD1, FZD5, FZD6 and WNT**2**)  Interaction relationships between Wnt and Fzd family genes in HumanPhysical interationWNT1WNT2WNT2BWNT3WNT3AWNT4WNT5AWNT5BWNT6WNT7AWNT7BWNT8AWNT8BWNT9AWNT9BWNT10AWNT10BWNT11WNT16

Genes (28): FABP4, FZD1, FZD10, FZD2, FZD3, FZD4, FZD5, FZD6, FZD7, FZD8, FZD9, WNT10A, WNT10B, WNT11, WNT16, WNT2, WNT2B, WNT3, WNT3A, WNT4, WNT5A, WNT5B, WNT6, WNT7A, WNT7B, WNT8A, WNT8B, WNT9B
Column: 41598_2021_4468_MOESM9_ESM.xls-Sheet1-Primers_sequences_used_in_the_study
Caption: for the Wnt genes were designed using Primer Premier 5.0 software (Supplementary Info File **9**)  Supplementary Information 9

Paper: PMC8752766
